Paper: PMC7139997
Source: Rummagene, which extracts columns of genes from supplementary tables. Genes are given as human symbols even where the study used another organism, and not in the table's order.

Column: ijms-21-02185.nxml--Gene
Caption: being more abundant in non-relapsing HL and 32 proteins more abundant in relapsing HL (**Table 2**)  Differentially abundant proteins in plasma between patients with non-relapsing HL and relapsing pediatric HL, in the explorative groupsIGHV5-10-1IGHG4CFHAHSGIGHMIGKV3-20APOEAPOC1C5CFPTTRCFBHRGHPXMRE11ITIH1SERPINF2PLGCFHR1C4BFCN3CPN1VTNGSNEFEMP1C4AAPOL1F2C8BCLULGALS3BPFBLN1ITIH3C1RFCN2SERPIND1C1QBC1QCJCHAINAMBPCFHR5PROS1APOA2SERPINC1F12PZPC1QAAGTIGKV2-24LCATIGFBP5CPN2HBBIGHV3-30-5F7SERPINA1ITIH2CFHR4MASP1PON1FN1S100A9KRT2SAA1ADIPOSERPINF1PIEZO2TLN1SAA2C1SKRT1RBP4HRNRFGACRPAPOC3FGBIGLV1-47F13BKRT9CPCFIC7FGGC8GC9THBS1ACTG1IGLC2LBPA1BGIGLV3-9
Genes (82): A1BG ACTG1 AGT AHSG AMBP APOA2 APOC1 APOC3 APOE APOL1 C1QA C1QB C1QC C1R C1S C4A C4B C5 C7 C8B C8G C9 CFB CFH CFHR1 CFHR4 CFHR5 CFI CFP CLU CP CPN1 CPN2 CRP EFEMP1 F12 F13B F2 F7 FBLN1 FCN2 FCN3 FGA FGB FGG FN1 GSN HBB HPX HRG HRNR IGFBP5 ITIH1 ITIH2 ITIH3 JCHAIN KRT1 KRT2 KRT9 LBP LCAT LGALS3BP MASP1 MRE11 PIEZO2 PLG PON1 PROS1 PZP RBP4 S100A9 SAA1 SAA2 SERPINA1 SERPINC1 SERPIND1 SERPINF1 SERPINF2 THBS1 TLN1 TTR VTN
